Paper: PMC10616295
Source: Rummagene, which extracts columns of genes from supplementary tables. Genes are given as human symbols even where the study used another organism, and not in the table's order.

Column: 41467_2023_42814_MOESM4_ESM.xlsx-SFig_9-c; 41467_2023_42814_MOESM4_ESM.xlsx-SFig_13a-Unnamed_0; 41467_2023_42814_MOESM4_ESM.xlsx-SFig_13h-Unnamed_0
Caption: Source Data
Genes (7): IL4 IL10 IL2 CCL5 TNF IL6 CCL2
